Paper: PMC9251840 (part 1 of 3)
Source: Rummagene, which extracts columns of genes from supplementary tables. Genes are given as human symbols even where the study used another organism, and not in the table's order.

Column: MOL2-16-2470-s005.xlsx-SWISNF-Unnamed_1
Caption: of the transcriptional machinery reside together with FET‐FOPs, SWI/SNF and BRD4 near chromatin (Table **S3**)  Fig. S2. Detailed binding profiles from sequential salt extracts  Click here for additional data file
Genes (32): ACTB, ACTL6A, ACTL6B, ARID1A, ARID1B, ARID2, BCL7A, BCL7B, BCL7C, BICRA, BICRAL, BRD2, BRD3, BRD4, BRD7, BRD9, DPF1, DPF2, DPF3, PBRM1, PHF10, SMARCA2, SMARCA4, SMARCB1, SMARCC1, SMARCC2, SMARCD1, SMARCD2, SMARCD3, SMARCE1, SS18, SS18L1

Column: MOL2-16-2470-s005.xlsx-RNA_Pol_II-Unnamed_1
Genes (10): ELL, ELL2, POLR2A, POLR2B, POLR2C, POLR2D, POLR2E, POLR2G, POLR2H, POLR2L

Column: MOL2-16-2470-s005.xlsx-Mediator-Unnamed_1
Genes (23): MED1, MED10, MED12, MED13, MED14, MED15, MED16, MED17, MED18, MED20, MED21, MED23, MED24, MED27, MED28, MED29, MED30, MED31, MED4, MED6, MED7, MED8, MED9

Column: MOL2-16-2470-s003.xlsx-HT1080_Norm_gene_count-Unnamed_1; MOL2-16-2470-s003.xlsx-HT1080_DESeq2_res_FD_vs_wt-Unnamed_1; MOL2-16-2470-s003.xlsx-HT1080_DESeq2_res_EF_vs_wt-Unnamed_1; MOL2-16-2470-s003.xlsx-MSCs_EWS-FLI1_vs_control-Unnamed_1; MOL2-16-2470-s003.xlsx-A673_siEF_vs_siCT-Unnamed_1; and 1 more
Caption: Fig. S5. ChIP‐seq and enrichment analysis  Click here for additional data file
Genes (18): ACTB, ACTL6A, ACTL6B, BICRA, BICRAL, DPF1, DPF2, DPF3, PHF10, SMARCA2, SMARCA4, SMARCB1, SMARCC1, SMARCC2, SMARCD1, SMARCD2, SMARCD3, SMARCE1

Column: MOL2-16-2470.nxml--Protein
Caption: utilized the dataset of mass spectrometry (MS)‐identified proteins that co‐immunoprecipitated with FET‐FOPs in MLS 402‐9**1**  Composition of FET‐FOP‐bound SWI/SNF complexesSMARCC1SMARCD1SMARCD2SMARCD3SMARCC2SMARCE1SMARCB1SMARCA4SMARCA2ACTL6AACTL6BACTBSSXTCRESTBAF250ABAF250BDPF1DPF3DPF2BAF200BAF180PHF10BICRABICRAL
Genes (16): ACTL6A, ACTL6B, BICRA, BICRAL, DPF2, DPF3, PHF10, SMARCA2, SMARCA4, SMARCB1, SMARCC1, SMARCC2, SMARCD1, SMARCD2, SMARCD3, SMARCE1

Column: MOL2-16-2470.nxml--Alternative_name
Genes (5): ARID1B, ARID2, PBRM1, SS18, SS18L1

Column: MOL2-16-2470-s008.xlsx-SWISNF_core-Unnamed_1
Caption: Fig. S6. Enrichment analysis of FET oncoprotein interactomes and immunofluorescence analysis  Click here for additional data file
Genes (9): ACTL6A, SMARCA2, SMARCA4, SMARCB1, SMARCC1, SMARCC2, SMARCD1, SMARCE1, SS18

Column: MOL2-16-2470-s008.xlsx-Subtype-specific-Unnamed_1
Caption: Fig. S6. Enrichment analysis of FET oncoprotein interactomes and immunofluorescence analysis  Click here for additional data file
Genes (8): ARID1A, ARID1B, ARID2, BICRA, BICRAL, BRD7, BRD9, PBRM1

Column: MOL2-16-2470-s010.xlsx-FD_SWISNF_bound-Source_data_Genes_significantly_regulated_by_FUS-DDIT3_and_bound_to_FUS-DDIT3_and_either_BAF155_BRG1_or_both
Caption: Data S1. Full Western blot membranes  Click here for additional data file
Genes (225): ABL1, ACAA2, ACTL8, ADAM19, ADGRE5, ADGRL4, ADTRP, AIM2, AJAP1, ANKRD28, ANXA10, ANXA3, AP3S1, APOL2, ARL4C, ASB9, ATAD2, ATF3, ATP10D, BACH1, BCAR1, BHLHE40, BICC1, BMAL1, BNC2, CADM1, CD44, CD82, CDH11, CDH4, CEMIP, CLIC4, CLMN, CLTA, CMBL, COL15A1, COL4A2, COL6A3, COPS2, CTHRC1, CXCL8, CYB561, DCLK1, DDR2, DDX60, DLC1, DPYD, EDIL3, EEIG1, EFNA5, EMP1, FBN1, FBXO32, FHL2, FILIP1, FLT1, FMN2, FN1, FNDC3B, FRMD6, FSCN1, FSTL1, GALNT15, GBE1, GLB1L3, GNA12, GPC6, HBEGF, HECW2, HHAT, HSPA13, HTRA1, HYCC1, ID1, IFI6, IGFBP7, IL1B, IL6R, IL7R, ILDR2, INHBA, INSC, IQSEC1, IRS1, ITGB2, ITPRID2, JUP, KIFC3, KRT18, KRT7, KRT8, KRT80, KRT81, KRT86, LCA5, LHFPL2, LIF, LIMA1, LIMCH1, LIPA, LMNA, LMO7, LPCAT2, LPIN3, LPXN, LRRC4C, LYPD1, MAP4K4, MARCHF3, MB21D2, MBNL1, MED10, MERTK, MITF, MME, MMP2, MYBL1, MYLK, MYO7B, NAMPT, NCKAP5, NCOA7, NECTIN3, NEGR1, NMT2, NOTCH2, NOX4, NPAS2, NR3C1, NREP, NRXN3, OGFRL1, PADI3, PAPSS2, PCOLCE, PCOLCE2, PDGFC, PDGFRB, PDLIM1, PDZD2, PFDN1, PHLDA1, PHLDB2, PIERCE1, PLD1, PLEK2, PLEKHA7, PLK2, PLOD2, PLS1, PLXNA4, PMEPA1, PPM1H, PPP1R9A, PRDM1, PSAT1, PTPN14, QKI, RAB27B, RAD50, RBMS1, RBMS3, RIN2, RIPK4, RPL22L1, RUNX2, S100A11, SAMD10, SDC1, SEMA3B, SERPINB2, SERPINE1, SH3RF1, SHC4, SLC1A3, SLC38A1, SLC39A10, SLC45A3, SLC4A7, SLC67A1, SMAD3, SNAI2, SNX9, SORBS2, SPIRE1, SPOCK1, SRGN, STEAP3, STK17A, STX1A, SYTL2, TBC1D2, TCF7L2, TENM2, TGM2, THBS1, THBS2, TIAM1, TIMM44, TMCO4, TMEM200A, TMEM255B, TNC, TNFRSF11B, TNFSF8, TNS3, TRABD2A, TRIB2, TRPS1, TSHZ3, TSPAN5, VAT1L, VCAN, VDR, VEPH1, WFDC3, WNT5A, WNT7A, WSCD1, ZBTB38, ZFP36L1, ZMIZ1, ZNF341, ZNF385B, ZNF827

Column: MOL2-16-2470-s012.xlsx-onlyA-symbol
Caption: Table S2. Total protein amount in sequential salt fractions  Click here for additional data file
Genes (1416): AADAC, AAK1, AAR2, ABCA5, ABCB10, ABCC3, ABCC5, ABHD12B, ABRACL, ABTB2, ACAT2, ACKR3, ACO1, ACSL5, ACSS2, ACTL7B, ACTL8, ACTN1, ADA, ADAM12, ADAM23, ADAM8, ADAMTS12, ADAMTS16, ADAMTS5, ADAMTS7, ADAMTSL5, ADCK5, ADCY2, ADGRB2, ADGRL4, ADH6, ADNP, ADORA1, ADPRS, ADRB2, ADRM1, ADSS1, AEBP1, AFAP1L2, AFF3, AGFG2, AGPAT2, AGPAT3, AGTPBP1, AHDC1, AHNAK, AHRR, AKIP1, AKR1C4, ALAS1, ALDH18A1, ALDH2, ALG10, ALYREF, AMACR, AMFR, AMIGO1, AMOTL2, AMPD3, ANG, ANGEL1, ANGPTL2, ANKH, ANKRD12, ANKRD2, ANKRD30B, ANKRD33B, ANKRD65, ANO10, ANO6, ANO8, ANXA1, ANXA11, ANXA8, AOAH, APCDD1L, APEX1, APLP2, APOL2, APOL3, APOLD1, ARAP3, ARC, ARF6, ARFGAP1, ARHGAP17, ARHGAP22, ARHGAP28, ARHGAP29, ARHGAP5, ARHGDIB, ARHGEF19, ARHGEF39, ARHGEF4, ARID1B, ARL4C, ARPC5, ARRB1, ARRDC2, ARSJ, ARVCF, ASAH2B, ASAP2, ASB1, ASB6, ASIP, ASXL1, ATG9A, ATP2A1, ATP2A3, ATP2B2, ATP5F1E, ATP5PO, ATP6V1C1, ATP6V1G1, ATP9A, ATPSCKMT, ATRNL1, ATXN10, AURKAIP1, AXL, B3GALT5, B3GNT7, BACH2, BAIAP2, BANF2, BASP1, BATF3, BBS10, BCAN, BCAR1, BCAR3, BCAS1, BCL11B, BCL2L1, BDKRB2, BDNF, BEAN1, BHLHE40, BLCAP, BLOC1S1, BMAL1, BMP4, BMP7, BMPER, BNIP3, BPIFA2, BPIFB1, BPIFB4, BRD4, BRD9, BRF1, BRI3, BSPH1, BTAF1, BTBD19, BTN3A2, BUB3, BZW1, C11orf24, C11orf91, C11orf96, C12orf42, C17orf67, C1QBP, C1QTNF3, C1QTNF4, C1R, C1orf74, C20orf203, C6orf132, CA14, CAB39, CABIN1, CABLES2, CACNA1I, CACNB1, CADM2, CALM1, CAMK2N1, CAMKK1, CAMSAP1, CAP2, CAPN2, CAPS, CARHSP1, CASP8, CASS4, CAV1, CAV2, CBR1, CCDC127, CCDC134, CCDC141, CCDC196, CCDC57, CCDC71L, CCDC85B, CCDC85C, CCDC88B, CCDC88C, CCDC93, CCL2, CCN1, CCN6, CCND1, CCNG1, CD2BP2, CD44, CD81, CD82, CDC42BPA, CDC42EP3, CDCP1, CDH13, CDH18, CDH2, CDH22, CDH23, CDH26, CDH4, CDHR3, CDK4, CDK5RAP2, CDK6, CDKN3, CDRT4, CDT1, CEBPD, CEBPE, CELA3B, CELF4, CEP152, CEP295NL, CEP72, CFAP46, CFAP73, CFAP90, CFDP1, CGNL1, CHAC1, CHD6, CHD7, CHGB, CHMP5, CHMP6, CHRDL2, CHRM3, CHRNA10, CHST11, CHST13, CIMIP1, CIRBP, CLASP2, CLEC18C, CLHC1, CLIP2, CLMP, CLUH, CMC2, CMSS1, CNIH3, CNTNAP2, CNTNAP3, COG3, COL12A1, COL13A1, COL1A1, COL22A1, COL28A1, COL4A1, COL6A1, COL8A1, COL9A2, COL9A3, COLGALT2, COMMD9, COPS8, COX11, COX18, CPA3, CPNE2, CPNE7, CPT2, CREB5, CRIM1, CRIP2, CROCC, CSF1, CSNK2A1, CSNK2A3, CSPG4, CTCFL, CTH, CTIF, CTNNA1, CTNNA2, CTNNBL1, CTNND2, CTSD, CUEDC1, CUX1, CXXC5, CYB561, CYFIP2, CYP24A1, CYP46A1, DAAM1, DAAM2, DAB2, DAP, DAPK2, DAZAP1, DBT, DCAKD, DCN, DCUN1D4, DDOST, DDX18, DDX27, DEFB115, DEGS1, DENND2A, DENND2B, DENND3, DERL2, DGKA, DGKD, DGKZ, DGLUCY, DHX35, DHX37, DHX40, DICER1, DIDO1, DIO2, DKK3, DLG2, DLGAP4, DLX2, DLX4, DMRTB1, DNAH5, DNAI1, DNAJB12, DNAJB6, DNAJB9, DNHD1, DNLZ, DNMBP, DNMT3B, DPF3, DPM2, DRAP1, DUSP15, DUSP22, DUSP7, DVL1, DVL3, EDA, EDIL3, EDN1, EDN3, EEF2KMT, EEFSEC, EFCAB11, EFCAB13, EFHC1, EFNA1, EGFLAM, EGFR, EGLN1, EHBP1, EIF1B, EIF3H, EIF3M, EIF4G2, ELK3, ELMO2, ELOA2, ELOVL1, ELOVL6, EMB, EML1, EML6, ENPP7, ENTPD8, EP400, EPB41L1, EPHA2, EPHA3, EPHB2, EPS8L2, ERG, ERGIC3, ERRFI1, ESR2, ETNK2, EXOC3, EXOC7, EXT1, EYA2, F13B, F3, FAABTP, FAAP20, FADD, FADS3, FAHD2A, FAIM, FAM110A, FAM114A2, FAM124B, FAM131C, FAM227A, FAM3C, FAM50B, FAM76B, FAM78A, FAT1, FBLN2, FBXL17, FBXL7, FBXO24, FBXO30, FBXO4, FBXO5, FCGR2A, FCSK, FDXR, FEM1C, FGF1, FGF18, FGF2, FGF5, FGGY, FIGNL1, FILIP1L, FKBP5, FLNC, FLT4, FNDC3B, FOS, FOXD1, FOXD2, FOXRED1, FRG2B, FRS3, FSCB, FSCN1, FZD7, GADD45A, GADD45B, GALNT16, GALNT18, GALNT6, GAS2L1, GATA5, GCG, GCNT1, GCOM1, GDF10, GGT7, GLI2, GLRX5, GLS, GNA11, GNA12, GNA14, GNAQ, GNB1L, GNS, GORAB, GPAT3, GPATCH2L, GPHN, GPIHBP1, GPR156, GPR161, GPRC5A, GPRIN2, GRAPL, GREM2, GRK2, GRK5, GRM8, GSC, GSE1, GSS, GSTO1, GTF2IRD2, GTF3C1, GTSF1L, H3-3B, H3Y1, H3Y2, H4C8, HACD4, HACE1, HBD, HBE1, HBM, HCK, HDAC10, HDAC11, HDAC7, HEG1, HHIP, HIF1A, HIP1, HIPK2, HIRIP3, HIVEP1, HIVEP3, HK1, HMGB2, HMGXB3, HNRNPA2B1, HNRNPH1, HOMER2, HOXA7, HOXB4, HOXC9, HPS1, HRCT1, HRH1, HRNR, HS6ST1, HSPB7, HTR7, HUNK, HYDIN, ICAM5, ICE1, IDE, IER2, IER5, IFFO2, IFIT1, IGF1, IGFBP3, IGFBP4, IGFBP6, IGFN1, IGLL1, IGSF22, IHO1, IL10, IL15, IL1R1, IL33R, IMPA2, IMPDH1, INHBA, INHBB, INPP5D, INSC, INSIG1, INTS12, IP6K2, IPO8, IQCJ-SCHIP1, IRF4, IRX1, IRX3, ITFG1, ITGA1, ITGA3, ITIH4, ITPR2, ITPRIPL1, JADE2, JPH2, JRK, KATNAL2, KCNA4, KCNAB1, KCNB1, KCNF1, KCNG1, KCNG4, KCNH2, KCNIP1, KCNJ1, KCNMA1, KCNN3, KCNS1, KCTD7, KDM4B, KDM4C, KIAA1549, KICS2, KIF18B, KIF2B, KIF7, KLC1, KLF4, KLF9, KLHDC8B, KLHL2, KLHL29, KLHL38, KLHL4, KMT2C, KMT2E, KRT19, KRT80, KRT86, KSR2, KTN1, LAD1, LAMB2, LAMTOR1, LANCL2, LAPTM4A, LARP1, LATS2, LDLRAD3, LGALS3BP, LGR4, LHFPL2, LHPP, LIMCH1, LIMK2, LIMS2, LIN52, LIN9, LIPA, LMCD1, LMF1, LMO1, LMO2, LNX1, LOC102724652, LOC389831, LOC400499, LOC730098, LOXL1, LOXL3, LPA, LPCAT1, LPCAT3, LPIN3, LRFN2, LRMDA, LRP12, LRP6, LRP8, LRRC1, LRRC14B, LRRC17, LSM4, LTBP2, LTBP3, LTC4S, LYPD1, LYPD6B, LYPLAL1, MACF1, MAD1L1, MAD2L1BP, MAFB, MAGI1, MALSU1, MAMDC4, MANEAL, MAP1B, MAP1LC3A, MAP3K11, MAP3K14, MAP3K2, MAPK4, MAPKAP1, MAPKAPK2, MAPKBP1, MARCHF11, MARCHF3, MAT2B, MBLAC1, MCM5, MCRIP1, ME3, MED10, MED12L, MED13L, MED15, MEF2D, MEGF10, MEI4, MEIG1, MESP1, METRNL, METTL9, MEX3C, MGAT1, MGAT4C, MGAT5B, MGLL, MGMT, MGRN1, MIB2, MICAL2, MICAL3, MICALL2, MIDEAS, MIER1, MKNK2, MLF2, MMP19, MMP24-AS1-EDEM2, MMP8, MMP9, MN1, MNT, MOB2, MPDZ, MPG, MPL, MPPE1, MPV17, MRC2, MROH5, MRPL22, MRPL23, MRPL36, MRPL40, MRPL46, MRPS14, MRPS18A, MRPS22, MSI2, MSLN, MST1, MTA1, MTAP, MTCL1, MTCL2, MTF1, MTFP1, MTHFD2L, MTHFS, MTMR2, MTRR, MTSS2, MUC12, MUC5B, MUS81, MYBPH, MYH7B, MYH9, MYL9, MYLK, MYMK, MYO10, MYO1B, MYO1D, MYO1G, MYO7B, MYO9B, MYOM3, MYRF, MYRIP, MYT1L, NAA20, NAB1, NACA, NADK, NAIF1, NAP1L4, NAV2, NBEAL2, NBPF1, NCAPG2, NCBP3, NCEH1, NCOA7, NCOR2, NDOR1, NDRG1, NDUFA10, NDUFS6, NDUFS8, NECAB3, NECTIN1, NECTIN4, NEDD1, NEK6, NEK7, NELFB, NELFCD, NEMP1, NEU3, NEURL1B, NFATC2, NFE2L2, NFE2L3, NFIC, NFIX, NFYC, NHEJ1, NIBAN2, NIN, NISCH, NKAIN4, NKX2-5, NLRP1, NMNAT2, NOL3, NOL4L, NOTCH2NLA, NPEPL1, NPIPB15, NPIPB5, NPIPB8, NPTX2, NR1H3, NR3C1, NR4A1, NRN1, NRXN3, NSL1, NT5DC3, NTF3, NTM, NTMT1, NTN4, NUAK2, NUDCD3, NUDT3, NUDT4, NUP58, NUTM2D, NYAP2, OCSTAMP, OGFOD2, OLA1, OPN4, OPRL1, OR4N2, OR52N2, ORAI3, OSBP2, OSBPL3, OTULIN, OTULINL, OXSR1, P2RX7, PABPC1L, PACS2, PACSIN2, PAFAH1B1, PAGR1, PALLD, PALM2AKAP2, PAPPA, PAPSS2, PAQR4, PARP10, PARP11, PARVA, PATL1, PAXIP1, PCSK7, PCYOX1L, PDCD2, PDCD6, PDE11A, PDE4B, PDE4DIP, PDE7B, PDGFB, PDGFRB, PDHX, PDIK1L, PDXK, PDZD7, PEA15, PEDS1-UBE2V1, PEX14, PFDN1, PFDN4, PFN2, PGF, PGM3, PGM5, PGRMC2, PHACTR3, PHF21B, PHLDB1, PHOX2B, PHYKPL, PI4KB, PIANP, PICK1, PIDD1, PIEZO2, PIGT, PIK3C2B, PIK3R2, PIMREG, PIPOX, PKD2L2, PKIG, PKMYT1, PKNOX2, PLCD1, PLCD4, PLCE1, PLCG1, PLEC, PLEKHA7, PLEKHG4B, PLEKHG5, PLEKHM2, PLEKHN1, PLSCR4, PLXNA2, PLXNA4, PMEPA1, PMP22, PNPLA1, PNPLA6, PNPLA8, PNRC2, POLD4, POLR2H, POLR2J3, POTEA, PPARD, PPARG, PPL, PPM1M, PPP1R16B, PPP1R36, PPP2R2B, PPP2R5C, PPP2R5E, PPP3CA, PRDM1, PREB, PREX1, PRIMPOL, PRKACA, PRKAG2, PRKCE, PRKCH, PRR14, PRR5L, PRRT3, PRSS3, PSMB7, PSME2, PTEN, PTK7, PTMA, PTPN11, PTPN12, PTPN13, PTPN2, PTPN21, PTPN5, PTPRE, PTPRF, PTPRG, PTPRN, PTPRQ, PTPRS, PTPRT, PUS7, PWWP2B, PYGL, PYGO2, PYROXD2, RAB22A, RAC2, RAD51B, RAI14, RALB, RALGAPB, RALGDS, RAMP1, RANGAP1, RAPGEF1, RARA, RASA2, RASA4, RASD2, RASGRP1, RASL10B, RASSF10, RASSF4, RBM15, RBM5, RBPJL, RCVRN, RD3L, REEP5, RERE, RETREG1, RFX2, RFX7, RHBDD1, RHBDF2, RHOBTB1, RHOU, RICTOR, RIMOC1, RIMS1, RIPK2, RIPOR1, RIPOR3, RNASEH1, RNF141, RNF144B, RNF149, RNF167, RNF181, RNF208, RNF215, RNF216, RNFT2, RNPEPL1, ROBO4, RPL27, RPN2, RPRD1B, RPS29, RPS4Y2, RPS6KA1, RRM1, RRM2B, RRP8, RTEL1, RTF2, RUMY1, RUNX1, RUNX2, RWDD4, RXFP1, RXRA, RYBP, RYR3, S100A10, S100A7, SAAL1, SACK1C, SACK1G, SALL1, SAMD12, SAMD4A, SAMD9L, SAMTOR, SASH1, SATB2, SBNO2, SCAF4, SCAI, SCAMP4, SCARB1, SCARB2, SCG2, SCN4B, SCO2, SCUBE2, SCUBE3, SDC1, SDHA, SDR39U1, SEC22C, SELENOH, SEMA3B, SEMA3C, SEMA3F, SEMA4C, SEMA5A, SEMA5B, SEMG2, SENP5, SEPTIN11, SERF2, SERGEF, SERPINE2, SERPINH1, SESN1, SF3B4, SFMBT1, SFXN5, SGMS1, SH2B3, SH3BGRL3, SH3BP1, SH3BP4, SH3KBP1, SH3PXD2A, SHB, SHISA4, SHISAL2A, SIM1, SIM2, SIRT5, SIVA1, SKI, SLC12A2, SLC13A1, SLC1A2, SLC24A4, SLC25A28, SLC25A3, SLC26A7, SLC29A3, SLC32A1, SLC33A2, SLC35B2, SLC35D2, SLC35G2, SLC38A10, SLC39A9, SLC3A2, SLC41A3, SLC46A2, SLC48A1, SLC6A18, SLC9A8, SLCO3A1, SLCO4A1, SLFN12, SLIT2, SLURP1, SMCO4, SMG6, SMIM7, SMNDC1, SMYD3, SNAPC4, SND1, SNED1, SNRNP200, SNX29, SNX31, SNX33, SOD1, SORBS1, SORBS2, SOS1, SPATA12, SPEG, SPIDR, SPINT4, SPIRE2, SPOCD1, SPOCK1, SPON1, SPOPL, SPRY1, SPRYD3, SPTAN1, SPTBN1, SRC, SRD5A1, SREBF1, SRGAP2, SRSF11, SRSF6, SSBP3, SSPN, ST14, STAB1, STAM2, STARD3, STAT4, STAT5B, STK10, STK11IP, STK32C, STK33, STK38L, STMN1, STN1, STON2, STOX2, STRBP, STRIP1, STYX, SUCLG1, SUCNR1, SUDS3, SUGP1, SULF2, SUN5, SUSD1, SYCE1, SYN3, SYNCRIP, SYNDIG1, SYNE1, SYNE2, SYNE3, TACO1, TAF10, TAF4, TANC1, TAPBPL, TAX1BP3, TBC1D16, TBC1D28, TBCD, TBCEL, TBK1, TBXT, TCEA2, TCERG1L, TCF20, TCF4, TCFL5, TCP1, TCTN1, TEAD1, TEAD3, TEDC1, TENT4A, TENT5B, TERT, TESC, TEX44, TF, TFAP2C, TFEB, TGFBI, TGM2, THEM4, THSD4, THY1, TIAM1, TIGD7, TJAP1, TLE3, TLL1, TLN2, TLR4, TM9SF4, TMBIM6, TMC3, TMCC2, TMEM106A, TMEM125, TMEM132D, TMEM141, TMEM163, TMEM17, TMEM171, TMEM18, TMEM182, TMEM184B, TMEM218, TMEM229B, TMEM266, TMEM273, TMEM45A, TMEM72, TMIGD1, TMOD3, TMPO, TMTC3, TNFAIP2, TNFRSF1A, TNK2, TNNT3, TNRC18, TNRC6C, TOM1L1, TOMM34, TONSL, TOP1, TOX2, TP53RK, TPCN1, TPI1, TPM3, TPP1, TPPP, TPTE, TRAPPC8, TRAPPC9, TRHR, TRIB1, TRIM2, TRIM4, TRIM44, TRIM47, TRIM7, TRIM8, TRIM9, TRIO, TRPC1, TRPS1, TSEN15, TSHZ2, TSPAN14, TSPAN32, TSPAN9, TTC28, TTC7A, TTLL12, TTLL3, TTLL6, TUBA1B, TUBB2A, TUBB8B, TULP4, TXLNA, TXNRD1, TXNRD2, UBALD1, UBE2Q1, UBE2QL1, UBE2V1, UBE3A, UBTF, UBXN2A, UBXN4, UCP1, UCP2, UGGT2, UMODL1, UNC13D, UQCC1, USE1, USH1C, USP12, USP20, USP39, USP46, UTRN, VAC14, VAMP5, VAPA, VAPB, VASH1, VAV2, VEPH1, VILL, VPS13D, VPS28, VPS50, VRK1, VSIG2, VSTM2L, VSTM5, VXN, WASL, WDR6, WDR70, WFDC9, WHRN, WNK4, WNT4, WNT5B, WNT7B, WT1, WTAP, WWC1, XKR8, XRCC1, XRCC5, YAP1, YDJC, YTHDF1, YWHAB, YWHAH, YWHAZ, ZBP1, ZBTB37, ZBTB38, ZBTB40, ZBTB7B, ZC3H12C, ZC3H3, ZDHHC11, ZDHHC11B, ZDHHC13, ZDHHC14, ZDHHC8, ZFHX2, ZFHX3, ZFP36L1, ZHX1-C8orf76, ZHX3, ZKSCAN4, ZMIZ1, ZMYND8, ZNF18, ZNF184, ZNF195, ZNF200, ZNF217, ZNF267, ZNF423, ZNF512B, ZNF558, ZNF595, ZNF609, ZNF621, ZNF622, ZNF629, ZNF655, ZNF691, ZNF692, ZNF74, ZNF747, ZNF750, ZNF805, ZNF827, ZNRF1, ZSWIM6, ZXDA

Column: MOL2-16-2470-s012.xlsx-AandB-symbol
Caption: Table S2. Total protein amount in sequential salt fractions  Click here for additional data file
Genes (92): ABHD16B, ADA, AHRR, ALDH3A1, ANKRD60, ARFGEF2, ARHGAP25, ARHGEF28, ATP6V1E2, BAHCC1, BNIP3, BRIX1, C20orf204, CABLES2, CACNA1I, CACNB3, CAD, CAPN2, CBARP, CORO2B, CWH43, CYSTM1, DAP, DCBLD2, DCUN1D4, DHCR7, DHX35, DNAH5, DPY19L1, DUSP5, ECPAS, EML1, EPG5, EPHA3, ETV6, EVA1B, FBXL7, GALNT5, GDNF, GPR137, GRM3, H3Y2, HABP2, HMCES, ICE1, IFITM3, IQSEC1, KCNS1, LPAR3, LYST, MED10, MUC12, NKAPD1, NR3C1, NREP, NSUN2, OBSCN, OR2Y1, OR4F17, OTX1, PHLDA1, PLEC, PODXL, RAI1, RBBP5, RFT1, ROCK1, RUNX1, SCUBE2, SDK1, SEMA5A, SERP2, SERTAD2, SLC38A4, SLC6A19, SMAD3, SMAD7, SORL1, STMND1, TANK, TGFA, TIMP2, TRIM16, TRIO, TUBB8B, UBE2QL1, UBE2V1, UBTF, WNT7A, ZDHHC11, ZDHHC11B, ZNF362

Column: MOL2-16-2470-s012.xlsx-AandC-symbol
Caption: Table S2. Total protein amount in sequential salt fractions  Click here for additional data file
Genes (721): ABCA1, ABCC12, ABCC2, ABHD5, ABI3BP, ABLIM1, ABTB2, ACAA2, ACKR3, ACP6, ACTL7B, ACTL8, ADAMTS16, ADAMTS6, ADAMTS9, ADAMTSL4, ADCY2, ADGRE5, ADGRF1, ADGRG1, ADGRL4, ADNP, ADRB1, AFAP1, AFF3, AGTR1, AHR, AHRR, AK5, AKAP13, AKAP8, ALCAM, ALDH3B1, ALPP, ANKH, ANKRD2, ANKRD33B, ANKRD52, ANKRD9, ANO2, ANTXR2, ANXA2, AP3S1, APOL2, ARHGAP10, ARHGAP18, ARHGAP26, ARHGEF10L, ARHGEF2, ARK2N, ARL8B, ARSB, ARSJ, ART4, ASAP1, ASB2, ASCC2, ASXL1, ATP5F1E, ATXN1, ATXN10, ATXN7L1, B3GALT5, B3GNT7, BAHCC1, BASP1, BBS10, BCL7A, BCR, BDKRB1, BICC1, BMP7, BMPER, BPI, BPIFB4, BRF1, BTBD3, C10orf90, C11orf91, C12orf75, C2CD3, C6orf132, CACUL1, CAMTA2, CAPZB, CAV2, CCDC12, CCDC127, CCDC85C, CCDC9B, CCN5, CD44, CD82, CDCP1, CDH22, CDK15, CDK2AP1, CDK6, CDKN2C, CDKN3, CDRT4, CECR2, CEP250, CFAP20DC, CFTR, CHD7, CHGB, CIMIP1, CISD1, CLDN1, CLDN24, CLK4, CLTA, CNIH3, CNKSR3, CNOT12, CNR1, COL11A1, COL26A1, COL27A1, COL28A1, COL5A1, COL8A1, COPB1, COPRS, COPS2, CORO2B, CPA2, CPNE4, CRACDL, CRACR2A, CRADD, CRB2, CREB3L2, CRIM1, CRIP2, CRTC1, CRYBB1, CSNK2A3, CTAGE1, CTHRC1, CTIF, CTNND2, CUEDC1, CXXC5, CYB561, DAAM1, DAB2IP, DAP, DAZAP2, DCAF11, DCBLD2, DDHD1, DDR2, DDX23, DDX60L, DENND2B, DENND5B, DEPDC5, DHRS4, DIS3L2, DKK3, DLGAP4, DLX2, DNAH5, DNM3, DNMBP, DOCK2, DPP9, DSN1, DST, DUSP22, DUSP5, DYSF, DZIP1L, EDN1, EEIG1, EEPD1, EFNA5, EFR3A, EGFLAM, EGFR, EHD1, EIF2AK3, ELK3, EMB, EMP1, ENOX1, ENPP3, ENTPD7, EPB41L1, EPC2, EPHA4, EPN2, ERCC6, EREG, ERGIC1, ETF1, ETS1, EVA1C, FADS3, FAM241A, FAM50B, FAP, FASLG, FCN2, FGF3, FGGY, FHOD3, FIGN, FJX1, FLOT2, FMN2, FN1, FOXP4, FRMD4B, FRMD6, FSTL1, GAD1, GAL, GALNT15, GALNT2, GAPDH, GARIN6, GAS7, GATA2, GJA1, GLI2, GLIS3, GLRX5, GMDS, GMPPA, GNAS, GPAT3, GPATCH2, GPR135, GPRIN2, GRAMD2B, GRHL2, GRIA1, GRIK4, GRIK5, GSG1, GSX2, GYG1, GYPC, H3Y1, H3Y2, HABP2, HCN4, HDAC7, HECW2, HEYL, HHAT, HIVEP2, HIVEP3, HK2, HMGA1, HMGCLL1, HMGXB3, HNRNPA1, HOXD11, HSPG2, HYCC1, IBTK, ICE1, IER5, IFFO2, IFTAP, IGF2BP3, IGF2R, IGFBP5, IL19, INF2, INPP5A, INSC, IRF1, ITGA6, ITGB6, ITPK1, ITPR2, ITPRIP, JPH3, KAT6B, KCNB1, KCNIP1, KCNJ6, KCNK17, KCNK3, KCNQ1, KCTD1, KDM2B, KDM6B, KIF17, KIF2B, KIRREL1, KLF4, KLHL29, KLHL3, KLHL36, KRR1, KRT81, L3MBTL1, LAMA3, LAMA5, LAYN, LCA5, LGR6, LHFPL6, LHPP, LMNA, LMO1, LPP, LPXN, LRATD2, LRBA, LRIG1, LRRC49, LRRC74B, LRRFIP2, LSM3, LTBP1, LTBP2, LUM, LYPD1, LYST, MACC1, MAD1L1, MAF, MAFF, MAGI2, MAMDC2, MAML2, MAP1B, MAP1LC3A, MAP3K6, MAP4K4, MAPK8IP3, MAT2B, MATN2, MB, MBNL2, MBOAT1, MCM7, MDGA1, ME3, MED10, MED13, MED13L, MED16, MED30, MFSD6L, MGARP, MGAT1, MICALL2, MINDY4, MLF2, MLX, MMP24OS, MMP3, MPDZ, MPG, MROH2B, MRPL33, MRPL36, MTCL1, MTHFR, MTRR, MUSK, MXRA8, MYBL1, MYBL2, MYL10, MYLK, MYO10, MYO1B, MYOT, MYPN, NAV2, NCKAP5, NDST1, NDUFAF3, NDUFS6, NEDD1, NFATC2, NFIB, NGF, NKAIN2, NLRP1, NNMT, NOD1, NOL4L, NOTCH2, NR2E3, NR2F6, NRG3, NSMCE2, NT5C3A, NTM, NTMT1, NTSR1, NUAK1, NXNL2, NYNRIN, OPCML, OPTC, OSBP2, OSBPL3, OSBPL5, OSR1, OTOL1, OXCT1, OXSM, P3H2, PABIR1, PABPC1L, PADI1, PADI3, PALLD, PAPLN, PAPPA, PARD3B, PARVA, PBX1, PCBP3, PCNX2, PDCD6IP, PDE3B, PDE4D, PDGFC, PDP1, PDS5A, PFDN4, PFKP, PGM5, PHACTR3, PHF20, PHLDA2, PHLDA3, PHLDB2, PITPNM2, PKIB, PKIG, PKNOX2, PLAU, PLCG1, PLEKHA6, PLEKHG3, PLEKHG4B, PLEKHG5, PLEKHH3, PLPP4, PLXNA4, PMEPA1, PMS1, PNPLA3, PODXL, POLRMT, PPARG, PPFIBP1, PPFIBP2, PPM1A, PPP1R36, PPP1R3C, PPP3CA, PPT1, PRCC, PRDM1, PRDM5, PREX1, PRKAG2, PRKCE, PRKCH, PRLR, PROS1, PRPF6, PRR5, PRR5L, PRSS23, PSMB2, PSMB7, PSMD1, PSMG1, PTCD2, PTGER2, PTK2, PTPN14, PTPRM, PTPRQ, PUM1, PXN, QKI, QSER1, QSOX1, QTMAN, RAB14, RAD23B, RAD50, RAD51B, RAE1, RAG1, RAMP1, RAPGEF4, RAPGEF5, RARA, RASA4, RASGRF1, RASGRP3, RASSF8, RBFOX2, RBM24, RBMS1, RCN1, RCVRN, RFESD, RFLNA, RGMB, RGS19, RGS4, RHOU, RIN3, RIPOR3, RND3, RNF24, RNPEPL1, ROPN1L, RPH3A, RPIA, RPL36, RPL37A, RPRD1B, RPS21, RPS6KA5, RPTOR, RPUSD4, RRAS2, RTN4IP1, SACK1G, SACS, SALL1, SALL4, SAMD4A, SCARB1, SCML4, SCNN1A, SDC2, SDC4, SDK2, SEC16B, SEMA3A, SEMA3D, SEMA3E, SEMA3F, SEMA4B, SEMA5A, SEPTIN9, SERPINH1, SH2D3C, SH3BP5L, SHB, SHISA4, SHROOM3, SIPA1, SKAP1, SLC16A5, SLC22A1, SLC25A51, SLC35H1, SLC39A6, SLC3A2, SLC44A3, SLC45A1, SLC7A1, SLC8A1, SLC9A8, SLCO4A1, SMAD3, SMAD6, SMC3, SMG6, SNX18, SNX19, SNX33, SNX9, SPAG17, SPATS2L, SPECC1L, SPOCK1, SPP2, SPRED2, SPTAN1, SPTB, SRC, SRGAP1, SRGAP2B, SRSF10, ST6GAL1, STK10, STK4, STMN3, STMND1, STX3, SYN3, SYNE1, SYNE3, SYNJ2, SYT12, SYT2, SYT8, TANK, TARS3, TAS1R2, TAS2R1, TBCD, TBPL2, TBX1, TCAF2, TCEA2, TCHP, TCP11, TEAD1, TEKT3, TENT4A, TGFA, TGM2, THADA, THBS2, THSD4, THSD7B, THY1, TIAM2, TIFAB, TIMCC, TIMM44, TIMP3, TINAG, TLE1, TLN2, TM4SF18, TMCO5A, TMEM132D, TMEM163, TMEM17, TNC, TNFRSF8, TNFSF18, TNIK, TNNI1, TNS1, TNS4, TOGARAM2, TOX2, TP63, TPGS2, TPM1, TRAF3IP3, TRAF6, TRAK2, TRIM47, TRIO, TRIP13, TRMT112, TRPM8, TRPS1, TRPV2, TSC1, TSC22D2, TSPAN14, TSPAN9, TTC32, TTC7A, TTYH3, TUBB3, TVP23B, TXNRD2, TYRP1, UAP1L1, UBA3, UBE2H, UBE2QL1, UBE2V1, UBE3D, UBP1, ULK4, UPK1B, UQCRC1, UQCRHL, USP17L22, USP32, USP36, USP47, UTP25, VASH1, VIPR2, VOPP1, VWA5B1, VWF, WASHC5, WDR27, WDR75, WDTC1, WNT7B, WWC2, XIRP2, XPA, XPC, XPOT, YAE1, ZBTB17, ZBTB4, ZCCHC24, ZDHHC11, ZDHHC11B, ZFHX3, ZFPM2, ZMIZ1, ZNF195, ZNF217, ZNF462, ZNF782, ZNF827
